Paper: PMC5872397 (part 6 of 7)
Source: Rummagene, which extracts columns of genes from supplementary tables. Genes are given as human symbols even where the study used another organism, and not in the table's order.

Column: 13059_2018_1420_MOESM1_ESM.xlsx-Table_S12-Unnamed_5
Caption: tissue was transplanted into mice as described previously to create patient derived xenografts (PDX) [**1**]  Tables S1-S21. (XLSX 1010 kb)
Genes (1913): AADAT, ABCA1, ABCA7, ABCB6, ABCC1, ABCC4, ABCF3, ABHD11, ABHD12B, ABHD15, ABHD17B, ABLIM2, ABTB3, ACAA1, ACER2, ACLY, ACSL3, ACTA1, ACTG1, ACTR3B, ACTR5, ACVR1, ACVR1B, ACVR1C, ADAM9, ADAMTS15, ADAMTS3, ADAMTS7, ADAMTSL5, ADARB1, ADAT3, ADCK1, ADCK2, ADCY2, ADCY5, ADGRA2, ADGRB3, ADI1, ADM, ADM2, ADORA2B, ADRA1A, ADRA2B, AEN, AFAP1L2, AFF4, AFG1L, AGAP1, AGBL3, AGBL5, AGL, AGO2, AGO4, AGPAT2, AGPAT3, AGPAT5, AHNAK2, AIF1L, AIRE, AJAP1, AJM1, AKAP1, AKAP10, AKAP7, AKAP9, AKR1B15, AKT1, ALDH1A2, ALDH1A3, ALDH1B1, ALDH2, ALDH3A2, ALDH5A1, ALDOA, ALG6, ALKBH2, ALS2CL, ALX3, AMBRA1, ANAPC4, ANG, ANGEL2, ANHX, ANKH, ANKHD1, ANKLE2, ANKRD13A, ANKRD13B, ANKRD28, ANKRD30BL, ANKRD33B, ANKRD36B, ANKRD44, ANKRD6, ANKRD9, ANKS1B, ANO8, ANPEP, ANTKMT, ANXA4, AP5B1, APCDD1, APEH, APOLD1, AQP11, AQP12B, ARAP3, ARCN1, ARF1, ARF4, ARFGAP3, ARHGAP12, ARHGDIA, ARHGEF1, ARHGEF11, ARHGEF12, ARHGEF18, ARID1A, ARID3A, ARL4A, ARMC6, ARPC5L, ARRDC4, ART5, ASAH2B, ASAP2, ASB13, ASCC3, ASCL2, ASIC1, ASPHD2, ASPNAT, ASPSCR1, ATAD3A, ATAD3C, ATF2, ATG4D, ATOSB, ATP11A, ATP13A1, ATP1A1, ATP1B1, ATP23, ATP2A3, ATP5MK, ATP6V1G1, ATP7B, ATP8A1, ATP8B1, ATR, ATXN2, ATXN2L, ATXN7, ATXN7L1, AURKAIP1, AUTS2, AXDND1, AXIN1, AXIN2, B3GAT1, B4GALNT4, B4GALT6, B4GAT1, BACH1, BAGE, BAIAP2L1, BAIAP2L2, BAMBI, BANP, BARX1, BARX2, BATF3, BAX, BAZ1B, BBLN, BCL2, BCL3, BCL6, BCL7A, BCR, BEND3, BHLHA9, BHLHE23, BICD2, BICDL1, BLACAT1, BMP2K, BMP6, BMP7, BMPR2, BNC2, BNIP3, BOP1, BPTF, BRAF, BRINP1, BRMS1L, BRPF3, BSG, BUD31, C14orf132, C16orf90, C17orf58, C19orf25, C1D, C1QL1, C1orf159, C1orf21, C3orf52, C3orf70, C8orf74, CA3, CABP1, CACHD1, CACNA1C, CACNA1H, CACNB1, CACNG4, CACUL1, CADPS2, CALB2, CALCR, CAMK1, CAMK1D, CAMK2G, CAMK4, CAMLG, CAMSAP1, CAMSAP2, CANX, CAPN2, CAPRIN1, CAPS, CAPZA2, CAPZB, CARD19, CARM1, CARMIL3, CARNS1, CASD1, CASP8, CBFA2T2, CBLN1, CBX2, CBX4, CBX6, CC2D1B, CCDC134, CCDC138, CCDC171, CCDC178, CCDC24, CCDC43, CCDC47, CCDC85B, CCDC85C, CCDC88C, CCDC9, CCER1, CCKAR, CCNA1, CCNE1, CCNI, CCNO, CCNY, CCSER2, CD151, CD46, CD58, CDC14A, CDC20B, CDC25A, CDC27, CDC34, CDC42, CDC42BPA, CDC42BPB, CDC42BPG, CDC42SE2, CDC73, CDCP1, CDH11, CDH15, CDH22, CDH24, CDH3, CDK13, CDK14, CDK17, CDK5R1, CDKN1C, CDKN2D, CDKN3, CDX1, CDYL2, CECR2, CELF1, CELF4, CELF5, CEP170B, CEP57, CEP57L1, CEP85, CERS4, CETP, CFAP210, CFAP43, CFAP77, CFAP97, CGB8, CGN, CGNL1, CHAC1, CHCHD10, CHCT1, CHD7, CHLSN, CHRAC1, CHRNA7, CHST12, CHST8, CHSY1, CHSY3, CIB2, CIC, CIMIP6, CIPC, CKB, CLBA1, CLCN3, CLDN1, CLDN14, CLDND2, CLIC6, CLK2, CLOCK, CLUH, CMYA5, CNDP2, CNMD, CNN3, CNNM3, CNOT11, CNOT4, CNOT6L, CNPPD1, CNTFR, CNTLN, COCH, COG1, COG7, COL18A1, COL23A1, COL6A2, COL9A3, COPS8, COPS9, CORO6, COX19, COX7C, CPD, CPEB2, CPNE7, CPOX, CPSF1, CPSF2, CRACDL, CRBN, CREBBP, CRIP1, CRK, CRLS1, CRPPA, CRYL1, CSGALNACT2, CSK, CSNK1D, CSNK1G2, CSPG5, CTBP2, CTDP1, CTF1, CTH, CTNNA1, CTNNB1, CTNNBIP1, CTSL, CTTN, CUL3, CUX2, CWF19L1, CXCL16, CXXC5, CYB5R3, CYP1A1, CYP24A1, CYP26C1, CYP2D7, CYP46A1, CYREN, CYTH3, DAD1, DCAF4L2, DCAF5, DCBLD1, DCBLD2, DDX23, DEF6, DENND11, DENND3, DENND4C, DENND6A, DENND6B, DGAT1, DGCR6L, DGKA, DGKI, DHCR7, DHPS, DHRS2, DHRS3, DHX30, DIAPH1, DIP2C, DLGAP2, DLX1, DLX4, DNAAF2, DNAH10, DNAH2, DNAH7, DNAJA3, DNAJC10, DNAJC5, DNM1L, DOCK10, DOK6, DOT1L, DPF1, DPPA2, DPY19L2, DPYSL4, DPYSL5, DSCAML1, DSN1, DSP, DTNB, DTX1, DTYMK, DUOX1, DUSP14, DUSP4, DUSP5, DUSP6, DUSP7, DUSP8, DYNC1LI2, DYNC2I1, DYRK1A, E2F3, EBF3, ECI2, EDF1, EEA1, EEF1AKMT2, EEIG1, EEIG2, EFCC1, EFNA5, EFNB2, EFR3A, EGR1, EIF3A, EIF4ENIF1, EIF4G3, ELAVL1, ELAVL3, ELK3, ELOVL3, ELOVL4, ELOVL5, EMILIN2, EMILIN3, EML1, EML5, EN2, ENG, ENGASE, ENPP5, ENTPD2, EP400, EPB41L3, EPB41L4B, EPHA6, EPHA7, EPHA8, EPHB2, EPHB6, EPN1, EPOR, EPS8L2, ESRP1, ESRRA, ESYT2, ESYT3, ETV5, EVA1C, EVC, EXOC2, EXOC3L2, EXOSC4, EYA4, F2R, FAAP24, FADS3, FAHD2A, FAHD2B, FAM110C, FAM131B, FAM135B, FAM13B, FAM168B, FAM169A, FAM184B, FAM222A, FAM50B, FAM53A, FAM53B, FAM78A, FANCC, FANCD2, FANK1, FASN, FASTKD1, FBLL1, FBLN1, FBN3, FBRS, FBRSL1, FBXL2, FBXO5, FBXW7, FDXR, FECH, FEM1A, FERMT2, FEV, FGF18, FGF6, FGF9, FGFR2, FGFR3, FGFRL1, FHIP1A, FHIP1B, FHOD1, FIBCD1, FIBP, FKBP4, FLNC, FLOT1, FLT1, FLYWCH2, FMNL1, FN3K, FNDC10, FNDC3A, FNIP1, FOXB2, FOXE1, FOXF2, FOXG1, FOXI1, FOXI2, FOXI3, FOXJ2, FOXO3, FOXQ1, FRA10AC1, FRAT2, FSD1L, FSTL1, FSTL3, FSTL4, FTH1, FTL, FUBP3, FXYD5, FYCO1, FZD1, FZD5, FZD7, GAB1, GAB2, GAB4, GABRA2, GAD1, GAD2, GADD45B, GALNT10, GALNT11, GALNT16, GALNT18, GALR2, GAPVD1, GAS6, GATA5, GATAD2A, GATD3, GBGT1, GBX1, GCH1, GCLM, GCM2, GCNT4, GDF6, GDNF, GEMIN7, GFER, GFPT2, GFRA2, GGCT, GGH, GHRH, GINS3, GIPC1, GJB2, GJB6, GK5, GLB1L3, GLI3, GLTP, GMFG, GMPR, GMPS, GNA11, GNA12, GNB1L, GNG7, GNMT, GOLGA1, GON4L, GPAA1, GPAM, GPCPD1, GPR135, GPR137B, GPR137C, GPR139, GPR155, GPR68, GPRC5C, GPRIN1, GPS1, GRAMD1A, GREM1, GRHL1, GRID1, GRIK1, GRIK3, GRIN2C, GRIN3A, GRK6, GRM2, GRM8, GSK3B, GSKIP, GSTO2, GTF2H4, GTF2IRD1, GTF3C5, GTF3C6, GTPBP4, H1-4, H2AX, H2BC15, H6PD, HACD2, HAND2, HAPLN1, HAUS6, HDAC1, HDAC10, HDAC4, HDAC5, HDAC9, HDHD2, HECTD1, HECW2, HELT, HELZ, HERC5, HES2, HES4, HEY2, HEYL, HHEX, HIPK2, HIRA, HMG20B, HMX3, HNF1B, HNRNPAB, HNRNPD, HOXA7, HOXC8, HOXD11, HOXD12, HOXD9, HP1BP3, HPSE, HRAS, HRH3, HRK, HS3ST3B1, HSBP1L1, HSF1, HSPA12B, HSPA5, HSPBAP1, HTR6, HUNK, HYOU1, IARS1, ICAM5, IDH2, IDI1, IER3IP1, IER5L, IFFO2, IFITM2, IFT140, IGF2BP2, IGF2BP3, IGF2R, IGFBP2, IGSF3, IGSF9B, IL15, IL17RA, IL4R, ILF2, ILKAP, IMPA2, INAFM1, INAVA, INCENP, INF2, ING1, ING5, INHBB, INIP, INKA1, INO80, INPP5A, INPP5D, INPP5F, INSIG1, INSIG2, INSM1, INSR, INSYN1, INTS1, INTS13, IPO13, IQGAP2, IRAK2, IRF1, IRF2BPL, IRS2, IRX3, IRX6, ISM1, ISM2, ITGA2, ITGA9, ITGB4, ITPK1, ITPR2, ITPR3, IZUMO1, JAG2, JARID2, JMJD8, JOSD1, JUN, JUNB, JUND, KANK2, KANSL2, KAT6A, KAZN, KBTBD8, KCNA3, KCNB1, KCNB2, KCNC1, KCNC4, KCND3, KCNG1, KCNH1, KCNH3, KCNH5, KCNIP1, KCNJ4, KCNK13, KCNK18, KCNMA1, KCNMB4, KCNN1, KCNN2, KCNQ3, KCNS2, KCTD15, KCTD8, KDELR1, KDELR2, KDELR3, KDF1, KDM2A, KDM4A, KDM7A, KDSR, KHDRBS3, KHK, KIAA0040, KIAA0232, KIAA0319, KIAA1549, KIAA1614, KIAA1958, KIF18B, KIF1A, KIF26A, KIF26B, KIF27, KIF2C, KIF3C, KLC1, KLF12, KLF13, KLF15, KLF6, KLHDC1, KLHDC7B, KLHL11, KLHL12, KLHL17, KLHL21, KLHL22, KLHL29, KLHL36, KLHL42, KMT2A, KMT2C, KMT5A, KMT5B, KMT5C, KNDC1, KPNA4, L1TD1, LARP1B, LASP1, LCN8, LCORL, LDHAL6A, LDHB, LDLRAD3, LDLRAD4, LEP, LGALS7, LGR6, LHFPL2, LHX1, LHX4, LHX9, LIMK1, LIN54, LIPG, LIPT1, LLGL1, LMNB1, LMX1A, LMX1B, LOC728392, LOXHD1, LPAR2, LPIN2, LPXN, LRCH1, LRCH4, LRFN2, LRFN3, LRIG2, LRMDA, LRP12, LRP2, LRP3, LRP5, LRP6, LRR1, LRRC37A3, LRRN1, LSM14B, LSM8, LTBP2, LTBP4, LTC4S, LUC7L, LUC7L2, LYN, LYNX1, LYRM4, LZTR1, MAD2L2, MADCAM1, MAF, MAFB, MAG, MAGI3, MAN1A1, MANBA, MAP3K10, MAP3K14, MAP3K20, MAP7, MAPK13, MAPK14, MAPK4, MAPK8IP2, MAPK8IP3, MARCKSL1, MARK3, MARVELD3, MAU2, MAX, MBD2, MBOAT1, MBTPS1, MCAM, MCM3AP, MCTP1, MCUB, MDGA2, MEA1, MEAF6, MED12L, MED13L, MED23, MED26, MEIS2, MELK, MESD, METTL21A, METTL26, METTL2B, MEX3B, MEX3C, MFAP3L, MFSD2A, MGAT1, MGAT3, MGAT5B, MIB1, MICAL2, MICALL1, MICB, MICU2, MICU3, MIER2, MINAR1, MINK1, MLEC, MLLT6, MMP25, MMP28, MNT, MOAP1, MOB1B, MOCOS, MON1B, MORC3, MOSMO, MOSPD3, MPC1, MPND, MPPED2, MPV17L2, MRNIP, MRPL20, MRPL45, MRPL46, MRPS10, MRPS26, MSH6, MSX2, MT1E, MT1M, MTCL2, MTERF4, MTG1, MTPN, MTUS1, MUS81, MXD4, MYCL, MYH10, MYH11, MYLIP, MYLK, MYO10, MYO5B, MYOCD, MYRF, NACC2, NALCN, NALF1, NAPEPLD, NAT14, NAT16, NCAPG2, NCBP3, NCK1, NCKIPSD, NCOR2, NDRG4, NDUFA10, NECAB2, NEFH, NELFCD, NEO1, NETO1, NFATC3, NFATC4, NFIX, NFKB1, NFKBIA, NGEF, NICOL1, NINL, NIPA1, NIT2, NKAIN2, NKX1-2, NKX2-2, NKX2-4, NKX2-6, NKX3-2, NKX6-1, NKX6-2, NKX6-3, NME3, NMRK1, NMT2, NOC3L, NODAL, NOP56, NOTUM, NOVA1, NPAS3, NPBWR1, NPC1, NPM3, NPRL3, NPTX1, NQO2, NR1D1, NR2C2AP, NR2F6, NR4A3, NRF1, NRIP1, NRIP3, NRP1, NSD1, NSD2, NSRP1, NSUN4, NSUN5, NTF3, NTN1, NTNG2, NTSR1, NUCLEOLIN, NUDT16L1, NUDT18, NUDT8, NUMBL, NUP85, NWD2, NXPE3, NXPH4, NYAP1, OASL, OAZ1, OCEL1, ODAD1, OLA1, OLFM1, OLFM2, OLIG1, OLIG2, OMA1, OPLAH, OPRK1, ORAI2, OSBPL6, OST4, OSTM1, OTUD1, OTUD4, OTULIN, OTULINL, P2RY1, P4HA2, P4HB, PABPC1L, PABPC3, PACSIN3, PAFAH1B1, PALS1, PANX1, PAOX, PARD6A, PARD6B, PARP14, PARP6, PAX2, PAX5, PBK, PBX3, PCBP4, PCGF3, PCIF1, PCM1, PCMTD1, PCMTD2, PCNP, PCSK5, PDCD11, PDCD2L, PDCL, PDE3A, PDE4B, PDE8A, PDLIM7, PDPK1, PDS5B, PDSS1, PDSS2, PDXK, PDZD8, PEAK1, PEBP1, PER2, PEX10, PEX14, PFAS, PFKFB3, PFKFB4, PFN1, PGBD5, PGD, PGGHG, PGLS, PGPEP1, PGS1, PHF13, PHF2, PHRF1, PIAS2, PIERCE1, PIGH, PIGQ, PIGZ, PIM3, PIMREG, PINK1, PIP4K2A, PIP4K2B, PIP5K1B, PITPNA, PITPNM3, PIWIL2, PKDCC, PKNOX1, PLA2G15, PLAAT1, PLBD2, PLCD1, PLD2, PLD5, PLEKHA8, PLEKHF1, PLEKHG3, PLEKHG4B, PLK1, PLK2, PLK4, PLPP1, PLPP2, PLPP4, PLPPR3, PLSCR4, PLXND1, PNMA2, PNMT, PNP, PNPLA7, POC1A, PODN, PODXL, PODXL2, POLE2, POLN, POLR2J, POLR3K, POMGNT2, POMK, POMT1, POR, POU3F1, POU4F3, PPDPF, PPFIA1, PPFIBP1, PPIC, PPIL3, PPL, PPM1L, PPP1CC, PPP1R12C, PPP1R14B, PPP1R14C, PPP1R26, PPP1R27, PPP1R35, PPP1R3C, PPP1R42, PPP2R5E, PPP4C, PPP4R3A, PPP4R4, PPP6R1, PRDM12, PRDM15, PRDM16, PRDM2, PRDM7, PREX1, PRICKLE4, PRIMA1, PRKAA2, PRKAB2, PRKACB, PRKCA, PRKCE, PRKCI, PRKD1, PRKD2, PRODH, PROSER2, PRPSAP1, PRR18, PRR35, PRRG4, PRRT4, PRSS22, PRSS27, PRSS3, PRTG, PRUNE2, PRXL2B, PSD3, PSMB7, PSMC3, PSMD7, PSME4, PTCH2, PTCHD4, PTF1A, PTGDS, PTGER4, PTGES3, PTK7, PTMA, PTPMT1, PTPN1, PTPN18, PTPN2, PTPRD, PTPRG, PTPRJ, PTPRK, PTPRS, PTPRZ1, PUM2, PURB, PWP2, PWWP2B, PXDC1, PXK, PXMP4, PXN, PXYLP1, PYGL, PYM1, QPCTL, QRICH2, QSOX1, RAB10, RAB11A, RAB11FIP1, RAB11FIP3, RAB11FIP4, RAB33B, RAB40B, RAB5C, RAB8A, RABEPK, RABGEF1, RAD21L1, RAD51B, RAD9A, RALA, RALBP1, RALGAPA2, RANBP9, RAP1A, RAP1GAP, RAP1GDS1, RAP2A, RAPGEF1, RAPGEF3, RAPGEF5, RAPH1, RASA2, RASA3, RASEF, RASGEF1C, RASSF5, RBBP8, RBM15B, RBM20, RBM24, RBM26, RBM28, RBM38, RBPJ, RBX1, RCBTB1, RCL1, RCOR1, RDX, REEP6, RELL1, RELN, REPIN1, RERE, RETREG2, RFC2, RFX1, RFX7, RGS10, RGS7, RHBDL3, RHOB, RHOC, RHOQ, RHOT2, RHPN2, RIC1, RIC8A, RILPL1, RIMS2, RIPOR2, RIPPLY3, RIT1, RMC1, RMI2, RNF126, RNF166, RNF181, RNF187, RNF19B, RNF2, RNF207, RNF208, RNF34, RNF38, RNFT1, RNH1, RNPS1, ROCK1, RPL10A, RPL18A, RPL21, RPL28, RPL37, RPLP2, RPP25, RPP25L, RPRML, RPS10-NUDT3, RPS21, RPS6KA2, RPUSD3, RREB1, RRP36, RSPH1, RSPO2, RTKN, RTL6, RTN1, RUFY2, RUMY2, RWDD4, RYK, RYR2, SALL1, SAMD10, SAMD11, SAMD14, SAMD3, SAMD4A, SAMD4B, SAMM50, SAP130, SAP18, SAR1B, SBK1, SBSPON, SCARA3, SCARF2, SCLT1, SCMH1, SCN1B, SCN8A, SCN9A, SCNN1G, SCPEP1, SCRT1, SCUBE1, SDC3, SDE2, SDHAF1, SDHC, SDK1, SEC14L5, SEC23A, SEH1L, SEL1L, SELENOK, SEMA4A, SENP7, SERGEF, SERHL2, SERTAD1, SETBP1, SETD3, SETD5, SFRP5, SFXN5, SGO2, SGSM2, SH3BGR, SH3PXD2A, SHANK1, SHB, SHISA2, SHISA4, SHISA6, SHISA9, SHMT1, SIK1, SIM1, SIM2, SIMC1, SIPA1L3, SIRT6, SIX1, SIX6, SKI, SLAIN2, SLC12A2, SLC15A4, SLC18A2, SLC19A1, SLC1A1, SLC22A16, SLC22A31, SLC25A2, SLC25A28, SLC25A29, SLC25A31, SLC25A33, SLC25A34, SLC25A39, SLC27A4, SLC29A3, SLC2A2, SLC2A4RG, SLC30A1, SLC30A7, SLC33A2, SLC34A3, SLC35E1, SLC35E2B, SLC35F1, SLC38A3, SLC39A12, SLC39A13, SLC43A2, SLC44A1, SLC44A2, SLC46A1, SLC46A2, SLC5A5, SLC66A3, SLC6A19, SLC71A2, SLC7A4, SLC7A5, SLC7A6, SLC8B1, SLC9A3, SLC9A5, SLCO4A1, SLFN5, SLMAP, SMAD2, SMAD3, SMAD6, SMAD7, SMARCA4, SMARCAL1, SMARCD1, SMARCE1, SMC5, SMDT1, SMIM24, SMIM29, SMO, SMOC1, SMPD1, SMYD2, SNED1, SNN, SNRK, SNRPD2, SNTB2, SNTG2, SNU13, SNX13, SNX18, SNX27, SNX6, SOBP, SOCS1, SOCS6, SOD2, SORBS3, SORCS1, SORCS2, SORD, SORT1, SOWAHB, SOX14, SOX18, SPACA1, SPATA22, SPATA2L, SPATA31C2, SPATS2, SPDYA, SPG7, SPINDOC, SPNS2, SPRY2, SPSB1, SPTBN1, SPTSSB, SPTY2D1, SRCIN1, SRGAP1, SRM, SRMS, SRP68, SRPK2, SRSF12, SRSF6, SSBP3, SSR2, SSU72, ST3GAL3, ST6GALNAC4, ST8SIA1, ST8SIA3, STAC, STAM2, STARD10, STAT3, STAU1, STK11IP, STK32C, STMN1, STMND1, STOX2, STUB1, STX10, STX1A, SUDS3, SUGCT, SUGP1, SUMO3, SUN1, SUPT20H, SUV39H2, SUZ12, SYNGR2, SYNJ2BP-COX16, SYT14, SYT7, SYT9, TACR3, TACSTD2, TAF3, TAF4, TAF4B, TAF7, TALDO1, TAMALIN, TAOK3, TAP2, TBC1D24, TBC1D4, TBC1D9, TBCD, TBKBP1, TBX3, TBX6, TCF3, TCF7, TCL1A, TCOF1, TCP11L2, TCTN1, TEFM, TENT4A, TENT5C, TESK1, TET3, TEX30, TFAP2A, TGFA, TGFBRAP1, THADA, THAP12, THEM6, THOC1, TIAM1, TIGAR, TIGD4, TIMCC, TIMP2, TLE3, TLE4, TLK2, TLX3, TM6SF1, TMED10, TMEM11, TMEM121, TMEM126B, TMEM130, TMEM132D, TMEM134, TMEM150B, TMEM163, TMEM170B, TMEM171, TMEM178B, TMEM200A, TMEM200B, TMEM215, TMEM231, TMEM238, TMEM243, TMEM255B, TMEM37, TMEM54, TMEM67, TMIGD3, TMPRSS2, TMTC4, TNK2, TNNT3, TNPO2, TNRC6A, TNS3, TONSL, TP53RK, TP73, TPGS1, TPK1, TPM2, TPP2, TPRG1L, TRAPPC10, TRAPPC14, TRERF1, TRIB1, TRIL, TRIM28, TRIM65, TRIM7, TRIM71, TRIM8, TRIP11, TRMO, TSEN2, TSNARE1, TSPAN12, TSPAN14, TSPAN2, TSPAN9, TTC29, TTC34, TTC39B, TTPA, TTPAL, TTYH3, TUBA3E, TUBB2A, TUBGCP6, TULP3, TUNAR, TUT4, TVP23A, TWF1, TWIST2, TXNDC11, TYK2, TYRO3, U2AF1, U2AF2, UAP1, UBB, UBE2J2, UBE2O, UBE2S, UBE2V2, UBE3C, UBE4B, UBP1, UCK1, UCN, UNC13A, UNC5A, UNCX, UPK3A, UQCC2, UQCC4, UQCR11, USB1, USF2, USH1C, USP13, USP16, UTF1, UVSSA, UXS1, VAMP1, VAMP3, VASH1, VAV2, VCPKMT, VDAC3, VEGFA, VEGFB, VENTX, VGLL2, VPS13D, VPS37D, VPS51, VPS54, VSTM2A, VTI1B, VWA3B, VWA5B2, WASF3, WASL, WBP4, WDFY2, WDR25, WDR26, WDR36, WDR37, WDR73, WDR91, WEE1, WFIKKN2, WIPF3, WNK2, WNT2, WNT3, WNT3A, WNT4, WNT9B, WTIP, WWC1, WWOX, XBP1, XPO1, XPO4, XPO6, XPO7, XRCC1, XRCC2, XTBD1, XYLT2, YBX2, YES1, YIF1A, YJU2B, YPEL2, YPEL3, YTHDF1, YWHAB, YWHAQ, YY1, ZAP70, ZBTB24, ZBTB32, ZBTB42, ZBTB5, ZBTB7B, ZC3H12C, ZC3H6, ZC3H7A, ZCCHC14, ZCCHC2, ZCCHC24, ZCCHC3, ZDHHC2, ZFAND3, ZFP14, ZFP69, ZFTA, ZFYVE16, ZHX2, ZMYM5, ZMYND19, ZNF112, ZNF121, ZNF135, ZNF14, ZNF180, ZNF223, ZNF227, ZNF236, ZNF253, ZNF263, ZNF273, ZNF283, ZNF286A, ZNF302, ZNF316, ZNF318, ZNF322, ZNF324, ZNF324B, ZNF354B, ZNF362, ZNF367, ZNF384, ZNF416, ZNF417, ZNF446, ZNF461, ZNF467, ZNF510, ZNF512B, ZNF524, ZNF584, ZNF598, ZNF616, ZNF618, ZNF623, ZNF667, ZNF7, ZNF703, ZNF707, ZNF71, ZNF710, ZNF746, ZNF768, ZNF778, ZNF783, ZNF785, ZNF787, ZNF835, ZNF839, ZNF846, ZNF853, ZNF880, ZNHIT2, ZNHIT6, ZSCAN18, ZSCAN23, ZSWIM5, ZYX, ZZZ3

Column: 13059_2018_1420_MOESM1_ESM.xlsx-Table_S14-Table_S14_Gene_sets_correlated_with_TET_expression_Negative_positive
Caption: tissue was transplanted into mice as described previously to create patient derived xenografts (PDX) [**1**]  Tables S1-S21. (XLSX 1010 kb)
Genes (706): A4GALT, AASDH, ABCC3, ABRAXAS2, ABTB1, ABTB3, ACER2, ACTA2, ACTR1A, ADAM12, ADAM28, ADCY9, ADORA1, ADRB2, AHDC1, AIG1, AKR1C3, ALG8, AMOTL2, ANK1, ANTKMT, AP5S1, APOBEC3B, AQP5, ARFGAP2, ARHGEF17, ARHGEF6, ARNT, ASPH, ATAD3B, ATG16L1, ATM, ATN1, ATP10D, ATP1A1, ATP6V0A2, ATP8B2, ATPAF1, AXIN2, AXL, B3GNT9, BBOX1, BCAT2, BCHE, BECN1, BICD2, BMPR1A, BMPR1B, BMS1, BNIP3, BRWD3, BSDC1, C12orf43, C18orf21, C1GALT1C1, C1QBP, C21orf91, C2CD3, C9orf72, CA10, CABP1, CACNA1C, CACUL1, CALCOCO1, CALCRL, CALHM5, CAMKK2, CAMKMT, CANT1, CCDC110, CCDC126, CCDC47, CCL2, CCN1, CCN2, CCNJ, CCNYL1, CCT3, CD207, CD63, CD93, CD99, CDC42EP1, CDK19, CDKN1B, CEMIP, CEND1, CEP126, CERS2, CFAP144, CFAP263, CFAP300, CHD1L, CHI3L2, CHMP2A, CHPF2, CHRD, CHTOP, CLDN11, CLIC5, CLN8, CNP, COBL, COG1, COL13A1, COL4A1, COL4A2, COMP, COQ4, COQ8B, COX6C, CPT1C, CRABP2, CRLF1, CRTAC1, CRTC2, CSGALNACT1, CSRP2, CSTF2T, CTBP2, CTTN, CUL2, CXXC5, CYP26B1, CYRIA, DCDC2, DCP1B, DDHD2, DDIT4, DDOST, DDRGK1, DDX28, DDX47, DEF6, DEGS1, DENND10, DENND3, DENND4B, DGKK, DHDDS, DMD, DNAI7, DNAJC6, DOCK1, DPAGT1, DRC4, DSEL, DUSP22, DYNC1I2, DYSF, ECE1, ECSCR, EEF1B2, EEF2K, EFCAB14, EFHD1, EGLN3, EIF2B1, EIF2B3, ELFN1, ENDOV, ENG, ENSA, ENTREP3, EPB41L4B, EPCAM, EPS15, ERCC6, ERO1A, ETV3, EVA1A, EVI2A, EXOC3, EZH1, F8, FAAP100, FAM131B, FAM131C, FAM204A, FAM53B, FAM76B, FAM78A, FAM78B, FBXL15, FBXO44, FBXW7, FGL2, FIBIN, FICD, FN1, FNDC5, FNIP2, FOXJ2, FOXJ3, FOXK1, FOXS1, FREM1, FRK, FSCN2, FST, FZD6, GAB3, GABRD, GALE, GALNT13, GAREM1, GASK1B, GATAD2B, GBP3, GCA, GDAP2, GDF6, GFRA2, GGTA1, GHR, GLI2, GLRX3, GPAT4, GPBP1L1, GPN2, GPR22, GPR3, GPS1, GPX3, GRAMD1A, GRAMD2B, GRB14, GRIN2A, GRK5, GRM2, GSAP, GSKIP, GSTO1, GSTT2, GTF2E2, GTF2H1, GTF2H2, GTF2H2C, GTF2H3, GTF3C2, GYG2, H3C10, HADHB, HARS1, HARS2, HAX1, HCN2, HDAC1, HDAC3, HDAC4, HDAC9, HDIP1, HECTD3, HEXD, HEXIM1, HHIP, HIVEP2, HLX, HMBOX1, HMCN2, HMX2, HOOK3, HOXA13, HRNR, HYCC2, IDUA, IFITM3, IFT172, IFT25, IGFBP3, IGSF21, IKZF2, IL6R, IL6ST, IMPA2, ING5, INPP5A, IPMK, ITGA11, ITGA6, ITGA7, ITGB8, ITPR1, IZUMO4, JAG2, JAK1, JCAD, JMJD8, JTB, KCTD18, KCTD6, KDM3A, KIAA0753, KIAA1755, KIF5B, KIF7, KLF2, KLF4, KLHL42, KLHL7, KLRK1, KRTCAP2, KTN1, LAMTOR2, LBX1, LDHB, LEPROTL1, LGALS3BP, LGALSL, LIAT1, LIPC, LIX1L, LMNTD1, LNPK, LONRF2, LRP1B, LRP8, LRRC19, LRRC32, LRRC36, LRRC40, LRRC41, LRRC8A, LRRN3, LTAP1, LY6G5C, LYPD1, LYSMD1, MAD1L1, MAMLD1, MAN1C1, MANEAL, MAP2, MAP3K14, MAP6, MAP9, MAT1A, MC5R, MCAT, MCL1, MCMBP, MEF2D, MESD, MEX3A, MFSD11, MGAT1, MGAT4A, MGST3, MIB2, MIER1, MKS1, MLLT10, MN1, MOB3B, MOXD1, MPZL1, MRPL20, MRPL38, MRPL57, MRPL9, MRPS27, MT1F, MT2A, MTHFD2L, MTMR11, MTNAP1, MTOR, MTRR, MTSS1, MVK, MYCN, NADK, NADSYN1, NALF1, NAXE, NCOA2, NDP, NDUFS1, NDUFS3, NECAB2, NELL2, NFIL3, NHLRC2, NHSL2, NOC4L, NPPC, NRSN2, NTAN1, NTRK1, NUCKS1, NUDC, NUP210, NUTM2D, NXN, NXPH4, OGA, OGFRL1, ONECUT2, OSBPL7, OSCP1, OTUB2, PAFAH2, PARG, PAX2, PCDH1, PCF11, PCYOX1L, PDCD1LG2, PDCD4, PDCL, PDE4D, PDLIM4, PDZD8, PEG10, PELI1, PELI2, PEX10, PEX11G, PGK1, PHKA1, PI4KB, PIAS3, PIGV, PIH1D1, PIP5K1A, PITPNC1, PLAC1, PLAC9, PLEKHA1, PLSCR4, PLTP, PLXNA2, PMF1, PNRC2, POGZ, POLB, POSTN, POU2F1, POU2F3, PPARGC1B, PPFIA1, PPM1G, PPM1L, PPP1R15B, PPP2R2B, PPP2R2D, PRCC, PRKAB2, PRKAR1B, PRKRIP1, PRNP, PRPF31, PRUNE1, PSMB4, PSME3, PTBP3, PTGIS, PTGS2, PTH1R, PTH2R, PTHLH, PTK2, PWWP2B, PWWP3B, PYGM, QDPR, QTMAN, RAB34, RAB37, RAB40A, RABL2B, RAD51B, RAET1E, RAET1G, RAET1L, RALGAPA1, RAP1GAP2, RAPGEF5, RASIP1, RASSF5, RBBP4, RBFOX3, RBM19, RBPMS, RCE1, RCHY1, RCN1, RER1, RFX5, RGL1, RHOH, RIC8A, RIMS2, RIT1, RLF, RND3, RNF152, RNF180, RNF25, ROGDI, ROM1, ROR2, RORA, RPRD2, RPS27, RPS6KA2, RREB1, RUFY1, S100A10, S100B, SAA2, SACK1E, SAR1A, SCAMP3, SCAPER, SCARB2, SCGB3A2, SCN11A, SCN5A, SCRN1, SDAD1, SDF4, SDS, SELENON, SERPINB8, SERTAD3, SESTD1, SETD9, SGCE, SGMS1, SH3RF1, SHANK1, SHANK2, SHOC2, SIGMAR1, SIX3, SLAIN1, SLC12A9, SLC16A14, SLC16A4, SLC19A2, SLC25A44, SLC26A2, SLC2A3, SLC35E2B, SLC35F1, SLC35F2, SLC35F3, SLC38A3, SLC38A9, SLC39A1, SLC43A3, SLC45A3, SLC4A8, SLC50A1, SLC61A1, SLC7A8, SLK, SMAD7, SMARCAD1, SMC3, SMG5, SMYD3, SNAP47, SNAPC3, SNCG, SNRK, SNX17, SNX27, SNX30, SNX8, SOX11, SP5, SPART, SPATA13, SPCS3, SRGAP2, SRGAP2C, SRM, SRPX, SRSF8, SSBP3, ST3GAL3, STAT2, STRADA, STS, STXBP3, STXBP5L, SUCO, SULF1, SV2A, SVBP, SYNC, TACC2, TADA1, TAF15, TAFA3, TARBP2, TASP1, TBC1D12, TBX4, TCAF2, TCF7L2, TENT5A, TEPSIN, TET1, TGFB1, TGFB2, TGFBR1, THRAP3, THSD4, TIMM13, TIMP2, TLE3, TLE4, TLE5, TLL2, TLR5, TM6SF1, TMED8, TMEM161B, TMEM192, TMEM222, TMEM232, TMEM240, TMT1B, TNFAIP8, TNFRSF1B, TNKS, TNKS2, TOM1L1, TOMM40L, TOR3A, TOX2, TRIM41, TRIM66, TRMT13, TRMT44, TSC22D3, TTC23L, TUBB2B, TXNDC15, TXNL4B, UBAP2L, UBE2D1, UBE2Q1, UBIAD1, UBN1, UBQLN4, ULBP3, UNC5C, USP3, USP33, VCF1, VMA12, VPS11, VPS26A, VPS33A, VPS72, VSTM2L, VWC2, WAC, WAPL, WDR17, WDR81, XKR4, XKR9, XPNPEP1, XYLT1, YBX1, YBX3, YOD1, YTHDC2, ZBTB10, ZBTB2, ZBTB34, ZBTB7B, ZC2HC1A, ZC4H2, ZCCHC24, ZEB2, ZFAND4, ZFHX4, ZFYVE21, ZFYVE28, ZIM2, ZKSCAN3, ZMIZ1, ZNF207, ZNF250, ZNF268, ZNF362, ZNF365, ZNF449, ZNF469, ZNF484, ZNF497, ZNF500, ZNF513, ZNF620, ZNF621, ZNF687, ZNF771, ZNF783, ZNHIT2, ZRANB1
